Paper: PMC4504687 (part 2 of 2)
Gene lists read by software from the paper's tables and supplementary files (Rummagene). Names were converted to human gene symbols, whatever the organism studied; row order is not kept.

Column: pone.0132955.s001.xlsx-In_both-EnsemblID
Genes (2178): POLR2H, TNFRSF13B, CMTM5, SLC32A1, TRPT1, TMEM184B, CDH4, FKBP4, GTF2F1, NUDT16L1, CHMP1A, MGAT5B, NOP53, BCAS4, HNRNPU, CPNE7, BRMS1, MICALL2, UBAP2L, SDHC, FMNL1, YBX3, ALDH2, MYO18B, OXA1L, PPA2, KYAT1, MIF4GD, TMEM158, SYBU, INS-IGF2, ASNS, RPL30, KRT6A, PHF20, TSPOAP1, MATR3, RPA2, OR2A14, LENG8, IFT56, GABBR2, CAPN2, FZD8, U2AF1L4, NR3C1, CLN3, PPP1CA, ARHGEF10L, NDUFA11, RTCB, ADPRHL1, SLC23A3, CRYBG3, FNDC5, RPL29, PLA2G12A, FAAH, ELK1, FIBCD1, FTSJ3, KLHL17, IFIT5, CREB3L3, MORN1, NDUFS2, MTFP1, GNAS, RAI1, KRTAP10-3, TNFSF12, S100A4, ARHGEF11, MED29, INO80B, BCR, NELL2, RAF1, SERF2, SEMA6B, ATXN7L3B, CCDC9, SLC25A37, LARP6, INTS6, SLC2A5, SLC38A10, DMRTC2, CCM2, D2HGDH, MAD2L2, PUF60, GPATCH1, GTPBP1, FA2H, CHIC1, GHRHR, KPTN, DTX4, PTDSS2, RPA1, UBE2C, DGKA, GNRH2, SFTPC, HIVEP3, IP6K2, TRIM55, TNNT1, CPSF1, HSF4, ZNF284, MDH1, C1QA, RPL14, SEC61A1, ZNF600, SHF, AAAS, NOS1, DNAH10, FOXK2, ASB10, WNT5B, RUBCN, SCN2B, OSBPL3, CRIM1, SMYD5, EIF4A3, POLRMT, NXPH4, MMP19, FBLN1, PRRG2, MTRF1L, ORC5, SPATC1L, PRKAG1, STAG1, OCIAD1, SNED1, TMEM127, LIF, RGS6, CCSER2, PHB1, ZNF219, PDAP1, ZNF555, TMCO1, APTX, SSBP3, DYSF, JAK3, UBA52, LAMB3, CACNG5, GPR37L1, PRPF40B, POLA2, RGPD4, PSMD3, SLC31A1, OSBP, SLC4A11, SOX18, SERPINB8, CXorf65, MTFR1L, C1orf198, GPR68, IMPDH2, CDK5, MEST, SAMD10, FCRL2, ABHD10, IRF2BPL, ARHGAP8, URGCP, CLASP1, NDST1, ARFGAP1, DSE, EPS8L3, PODN, MRPL4, ARF5, MAD1L1, FAM167A, YRDC, MEIS3, EMP1, TMBIM6, IGFBP4, EME1, TROAP, RPL36, GRK7, AP2A1, FUZ, PRPF38A, SLC2A6, KLC1, CGRRF1, ZNF710, KATNB1, NME3, TMEM140, NOSIP, TMEM203, AKT1, TRAPPC9, ZCWPW1, OCA2, PALMD, DKK3, PXMP2, KIAA0513, RSAD1, MAFG, TAGLN, SNRPN, KRT13, DGKZ, EMILIN1, KRTAP9-3, PNMA3, AP1G1, CD33, ARHGDIA, CRIP3, CACNG7, FOXM1, TMSB10, EIF6, USP6, TOX2, DFFB, SERPIND1, LAMP1, EXO1, EPS8L1, TMEM150B, MAGI1, MCM3, NR4A1, TLNRD1, KLF3, SLC2A4RG, MYL3, ADRA2C, PAPLN, MSL3, SOX4, PKMYT1, ANKRD46, IRX5, FOSL2, NUCKS1, USP13, BPIFB3, C10orf95, PDLIM1, YPEL1, RPS20, NECTIN4, CYGB, RFX5, PQBP1, HOXD10, UQCC5, CPTP, FKBP1A, KIF22, FNDC4, S100A6, CLCN7, PCGF3, TPM3, ALPL, VSTM2L, PARP10, CNDP2, RPL26, MPZL1, ZC3H12D, GIT2, PRR29, CRNN, ATG13, NECAP2, PTGIR, RAD51D, EI24, GFUS, SLC36A1, KMT2A, AGAP3, SUPT6H, FARSB, FANCD2, EFNB1, KLHL26, STK40, ZFYVE28, FN3KRP, EPHB1, ZCCHC24, FBXW5, ATP9B, LSM3, FHL3, PRR5, AMBRA1, KRT17, TWF2, PTMA, FFAR1, RUVBL2, GLRX5, SPN, NEO1, GTPBP6, WDR36, TGFB1I1, RNPEPL1, LIG3, KCNIP2, NOP56, CD151, CDC42SE1, MYL9, FGF2, SLC16A11, GPA33, PPP2R5E, CYBC1, VILL, FBXO24, TMEM222, JMJD6, CNTN2, MPP1, POLDIP2, IL17RC, PIGT, GEMIN5, MT1G, CACFD1, ZNF536, IL31RA, CHMP4C, MED15, DIAPH1, CDK16, SYDE1, ATXN2, TRIM13, CD79A, SPECC1L, ATP13A2, ZNF616, PRKCG, GABRG2, CACNG3, GIPR, ZNF358, CD2AP, TSPAN9, CSRNP1, OR51F2, UBALD2, ABRAXAS2, AOC1, SEC61A2, STARD8, COQ6, UXS1, CAPNS1, DYRK4, RBM14, SEMA6C, ANKLE2, COPE, CLIP1, SH3BP1, PGAP3, TMEM254, CCNG2, ZNF75A, PTPRF, ZNF398, IFITM3, ZNF440, RPS16, NLRP3, SNX27, NAT16, SH3PXD2A, GSG1L, CDCA2, SLC68A1, SAMTOR, TOE1, RNF114, RAB11B, MYBL2, CEACAM19, TTC5, RPP40, DPM3, SCP2, GRN, IFI27L2, HBP1, ANP32B, SMTN, ADRA1D, CBX6, PHLDA3, BMP10, FOXO4, ACTN4, C2CD4D, STRIP2, RPS15, PHKG2, SFSWAP, ZNF747, SPATA33, RANBP10, POLD4, TSPAN32, ATG101, SETD3, PIAS3, IL20RB, BORCS6, CSRP1, LY6D, USB1, BTBD1, SCYL1, CATIP, CLDN4, ATMIN, MTMR7, AKAP13, CHAF1A, SLC22A4, CSK, GPR137, FXR2, OLFML3, APOL3, COPA, DUSP3, PAAF1, CACNA1H, LOX, EMID1, YY1AP1, LRP8, NNAT, USP42, GCOM1, PDLIM7, ACTR1A, CMTR1, ATG9B, HCRT, AMH, TMCC2, TSPAN16, CABLES1, B9D1, ZNF213, SMARCAD1, SEMA4A, COX6B1, COL5A1, ST6GALNAC6, RPL23A, STAT6, PRDM15, CFL1, KRTAP5-2, ZNF672, RAB40C, MAFF, UQCRQ, CDK18, CTDSP1, ADAMTS1, METTL1, FADS2, CAMSAP3, KAT8, BRSK1, MYEOV, GM2A, RRP9, RAB1B, ADAM33, S100A9, PCOLCE, CYFIP2, FAM89B, LRCH3, FAM120B, WIPI1, EFEMP2, OST4, IDH3G, WNK4, ID3, GPR25, KRTAP10-11, MKNK2, SYNPO2, GLUD2, DUSP15, MLLT1, PTCRA, CRAMP1, CASZ1, TUBA4A, TOMM5, MBOAT2, UCK2, OR2F2, SOX12, AVPR1A, KLK5, NRARP, RHOD, EXOC6, XRN2, C2CD2L, PRKD3, AGXT, SERPINB4, GFRA1, CHRDL2, INF2, RPL19, HMGA1, PLEKHG6, GYPB, HIGD2A, AIMP1, BMERB1, DPP6, TOR1A, SLC39A9, TIMM10, KCTD2, MMP17, SHMT1, SH2D6, RAPGEF3, AHNAK, SSH1, TNFRSF14, MB, SIRT2, SLC17A9, GADD45A, PADI4, JMJD8, SYNJ2BP, ATP7B, ZNF24, CDH8, HNRNPA1, SLC66A2, RPS13, ADAM8, PTP4A1, COXFA4, KANK2, CCDC80, GPR4, HDAC6, OPTC, ZDHHC18, MMP14, CCT4, HSPBP1, CNP, WDR4, ANKRD12, CLK1, NSG1, PCLAF, NF1, DPYSL3, TRAFD1, CD248, EXOC6B, ANKS3, TSC1, RPS11, SRM, DCSTAMP, ESCO1, DAG1, PRH1, FAM20C, TNFRSF1A, MAP1LC3C, PRPF3, POLR2E, ASCL4, DPH2, PPAT, MYO1C, TUBA3C, PIH1D1, AKAP1, MORF4L1, C6orf89, CCDC167, PITX1, PANK3, PRMT3, TARS1, MTX1, EHD4, TIMP1, IL11, RPL8, PLAC1, FASTKD4, NDUFS1, PIK3C2B, KRT19, NCCRP1, NECAP1, NDUFA3, LPP, LCE3A, RELN, TCHH, CAND1, SSTR1, PHOSPHO1, ZG16, SRSF5, RDX, TMSB4X, CNTROB, STK25, MGLL, PGM1, POLR1D, RPS4X, ASXL1, CCND1, NDUFB8, SPRR3, CSDC2, EPN1, PHF12, AMT, HNRNPD, XRCC6, RPLP0, AIF1L, OAS2, GRHPR, NPM1, PEX11B, SLC6A9, NR1H2, EEF2, PRICKLE3, BID, DIS3L2, SEZ6L2, DRC3, DVL3, NDUFS5, VPS36, GAL3ST4, TSTD2, THRA, PI4KB, HCFC1, WASF3, CORO2B, ERN2, LFNG, GLYCTK, ZNF397, PRDX2, ANKRD24, SLC4A5, RPS3, ERCC1, PHF21A, MICOS10, USPL1, INSIG1, PIGU, TCF25, SIGLEC8, ZBTB4, ZNF410, SAP30BP, FAM222B, TRIM46, BAIAP2L2, SPAG7, RPL34, APPBP2, NT5C, ZMYND19, DDOST, FZD1, PLEKHM3, HTRA1, GSK3A, TGM5, FBRSL1, ELMOD3, ZNF239, PPP1R13L, SPACA4, KCNK16, SLC6A13, MRPL23, KCNJ3, HADHA, SLC6A8, FILIP1L, TUBA1B, FZD7, TRAPPC14, NDUFB7, ALAS1, MED28, RPS12, PML, RTL6, EIF5A, FCRLA, CTSA, CCDC120, TNS1, SOD3, FLYWCH2, EPG5, ARSG, EPHA1, SOWAHA, CRX, NLGN3, HKDC1, GALNT16, TNS3, CPNE5, ADGRG5, NINJ2, ANXA1, TMEM161A, CYTH2, ZP3, NRTN, WDR5, RUSC2, EIF1, KAT7, NSMF, PTMS, TEFM, TMEM94, TXN2, XPO7, SULT1C3, DCTN5, RPL39, PLOD1, BOK, PSMD7, MT1F, FSCN1, SKI, IST1, TCF23, TIMM8B, GAP43, EZH1, ASIC4, PLCB2, TLE5, MAPKAP1, PDHA1, SVEP1, LOC124903372, SOST, OCIAD2, TCF15, FEV, PMF1, NCDN, KIAA0930, RAD23A, RNF41, RAB32, IFT25, PTGS1, ZFAND2A, FBXO48, HTRA2, PTBP1, KRT85, CHRNA4, ALDOC, NSD1, HSP90AB1, TEX261, CHPF, RNF10, TMED9, FBXO44, TBATA, BMPR2, GIPC1, NIBAN2, KCNC4, ZFP36L1, HRH1, RPL37A, SPON2, CABYR, CC2D1B, MIEN1, SUMF2, SAMD4B, DTX1, PKDCC, C12orf57, GPX6, FCRL5, TASOR, PAK4, SMARCA4, FSTL4, PLOD3, UBE2I, CXCL1, WNT3A, SLC48A1, DLGAP1, NAGPA, AMACR, TECPR2, TARDBP, CACNA1A, P3H2, ENO1, STX17, ENG, SRRM2, SPATA13, ABI2, NKX2-1, CPM, GART, PRLH, ABITRAM, GOLGA3, COL6A1, MRPL28, PLEKHG5, GSTA4, SGF29, NXNL1, FTL, RHBDL1, RHEB, SLC37A4, MEN1, BCKDHB, SPAG9, KCTD16, ECE2, PSMD8, PNPLA2, HPCAL1, ANXA11, C4orf50, FASN, RCAN2, PPARD, NUFIP1, B3GALT6, PRDX1, PPIA, STYXL1, ARAF, DCTN6, ENAM, OLFML1, MPDZ, CHID1, KRT14, SPTBN4, CASP9, GPR135, G6PD, LSM4, KCNAB3, RHOT2, DECR2, EGR1, TINF2, SLC16A5, GBA1, SF3B5, ACP2, MRPL9, GLIPR2, MGAT1, GTF2IRD1, LRPAP1, LTBP1, FCGRT, PTPRS, MED1, OBSL1, RAB5B, WDR82, SPSB3, CLPTM1, ERLIN1, SLC2A10, GPX1, FUS, FGFR4, IVD, ABTB1, FRMD4B, FBXO38, NHERF4, SRD5A3, OPLAH, RPS15A, SERPINE1, VGLL2, VSIG2, CD34, SBNO2, KRT6C, DHX30, C11orf42, SF3A2, MT1E, ARHGEF40, LRRC28, CYB561A3, TRIM36, CACNA1G, GLO1, UTS2R, SCNN1D, TRAM2, SLC38A7, UIMC1, INTS5, PSMG4, ENDOD1, KIFC3, CASC3, LCE1E, PROKR1, RPL10, ZNF22, NOTCH3, RPL27, TRAK1, ZDHHC7, CAMK2N1, TENT2, ABLIM2, ROCK1, RET, ZNF444, SEC24C, NOS2, PDXK, CAPZB, MRPS34, USP24, CLCN6, MAK16, DIPK1C, SLC39A4, PKD1L1, DNAJB2, PIM1, TSPO, TOGARAM2, SMURF1, ATXN7L3, TELO2, UBC, RBM12B, SRGAP3, RAB3A, LZTS2, YBX2, LCE3B, MIXL1, TMEM107, UNC45A, FOXD4, TMEM134, AIFM2, ALDH18A1, CLEC17A, BMF, FKBP10, SSNA1, PLXNA4, NUBP2, PCSK2, BGN, PAX5, ILK, ANK1, DNMT3B, KLK9, KIAA1958, TMEM54, DCXR, FIMP1, SH3RF2, RBM5, LSS, CEP41, KRT33B, CYP1A2, TATDN2, GAA, BAK1, SNPH, ASPDH, KCNQ1, DDX20, SLC5A6, GAS2L1, NBPF1, IPO4, PILRB, EDA, LDHD, LYPLA2, VPS9D1, REXO1, TIMM17B, PMPCA, BTN3A2, PSME3, PLCH1, LIG1, NDUFV1, CMTM8, APEH, PRKAR1A, TFG, IL19, SMIM43, LTO1, ACSL1, VPS4A, NXN, CCNI2, PLCD1, APBB2, MKLN1, FBLN5, SETD6, BICD2, RPL38, XIRP1, TBL1XR1, CRIP2, ERCC4, ARHGAP17, RABGGTA, HNRNPC, CRYBB2, MRPS9, ZC3H3, ALKBH6, SORL1, P2RX4, SUCO, CACNG1, FDXR, CORO7-PAM16, RALB, ABL2, MEF2A, ITGB4, RSF1, SERINC5, ZMIZ2, CALD1, AAK1, EIF2S3, NECTIN1, SELENOF, ACAA1, VPS26C, DIDO1, SEMA5B, TADA3, DNAJC25, JTB, AGPAT3, NCS1, MLXIPL, HNRNPUL1, ULK3, DOLPP1, SMARCB1, MFAP3L, TMC8, AP3M1, CELF3, CARM1, CTXN1, RAD54L2, ACADVL, RBPMS, SCARA3, TMEM214, MRPL54, MFGE8, CCDC8, FGFRL1, ERO1A, RPS10, TPM1, CEMIP2, NPB, MYO3A, MBP, SDK1, RPH3AL, NAA60, TNIP1, KRT8, TMEM106C, MRGPRX3, COLGALT1, STARD7, FZD4, TGFBR2, TUSC1, CCDC144A, LRCH4, GINS1, KIF1C, CYTH4, CNIH4, FCRL6, SRC, SMAD4, MSL1, KCNE5, LAIR2, GLG1, CHST4, CPAMD8, LCE1F, LGMN, NUDT17, HSBP1, CNOT12, SLC7A11, ACMSD, C1QL1, STARD3, RPL35, RUSF1, NCAM1, HEPACAM, SMAP2, TULP3, FLYWCH1, PPFIA3, TUBB2B, CHTF8, GLMP, PCSK4, PERP, CCDC57, NBAS, VKORC1, COL16A1, COX4I1, SPDEF, SMAD3, FOXJ2, NENF, HDAC7, HAND1, PLAGL1, IRGQ, LRFN1, SERP1, TRA2B, RIPOR1, TRIM4, PDGFB, NLGN2, METTL17, TOMM22, CD55, TNFAIP1, TRIM8, PLEKHF1, BMPR1A, PGLYRP4, TNR, BECN1, CRY2, FOXO1, RGMA, TMEM131L, HCFC1R1, SNRPB, MEAK7, ETFA, ZNF384, CRHBP, CYP3A7, ARMC10, NPLOC4, SLX4, NPC1L1, PITHD1, ZZEF1, PRKN, NR5A1, CCNT1, NUP205, ME2, DDB1, SGK1, CNFN, ADISSP, MAN2C1, BCO1, WTIP, PLEC, POLDIP3, NKPD1, VIPR2, OSER1, ZNF467, TTC1, SIN3B, METTL26, CDK4, IP6K1, ALOXE3, PIK3IP1, COX8A, IRF5, MAB21L4, CHRND, LUC7L, ATCAY, NONO, OR10T2, AKR1B1, KCNC3, GRM4, KDM8, F11R, ARHGEF16, DNAJC5, ISM2, LIMS1, WDR1, OR52N4, ADAR, GHRL, RPS26, FIZ1, SNRPC, IL4I1, PACS1, C20orf204, CSTB, GPC1, FBXW8, ZNF282, RAB3IL1, NANOS2, RASA3, GTSE1, APH1A, SLC35E1, STEAP1, AKT2, MCM2, FZD5, TRAM1L1, NT5C3A, ERCC6, LCE1D, DHRS9, EPHA7, ARHGAP45, CROCC, POMT1, RPL13A, ETV3, GPER1, GRIK5, RRAS, SGSH, GBX2, ST6GALNAC4, SPATA31D3, RTL8A, LARP7, PARP2, HTR3D, P2RX2, DENND3, C4BPB, BCL2L12, MS4A14, CSPG4, LPCAT4, KCTD17, WDR45B, ANKRD17, CLDN18, LYRM2, ICAM4, CSNK1G2, CELSR1, NHP2, BPNT2, OR2M7, POLR2C, IL25, ERVW-1, CCDC24, HSPE1, SNRPG, SEC14L3, FAF1, METRN, SCNN1A, OTOS, TMUB2, RNF26, ZNF652, TMEM150C, SLCO5A1, RPL5, LCE1A, CCL22, OR8B8, MYADM, EVC, BCAP31, GTF3C1, TMEM128, VWA1, RPS3A, CHRNA2, NPTN, AEBP1, PIP4K2A, ORAI3, STING1, TMEM167B, YARS1, CHAT, MAPKAPK2, MIA3, ZNF800, CDH24, USP39, CEP170B, CIC, TRPV6, ERLEC1, LRRC25, FXYD3, ZNF497, KLK6, PGAP6, SUGP2, MRPS11, ACIN1, MED16, SLC25A47, KDM5D, GPR151, TRMU, ARFIP2, KRTAP10-4, TRIM72, STARD4, TADA2B, TEF, WDR81, COX7A2L, RIPK3, ELF2, SSR1, CPLX1, VCAN, GP2, TPT1, STC1, UBE2R2, OR1A1, CDK10, NDUFB11, IPO11, HDHD5, RIC8A, NFATC4, IFTAP, CIMAP1B, SPRR2D, TMUB1, DNMT3L, ARPC4, SH3GL3, C1QTNF1, CBR1, ZCCHC2, ADCK1, ARFRP1, SCAF1, RNF216, HMGN4, SAFB2, SUV39H1, TMC4, SEMA4C, HES4, CACNG8, RAPH1, ZSCAN5B, OAZ1, WNT1, TERF2IP, PRSS41, NTN3, RAB15, PIAS4, ENPP2, SEC16A, ARHGAP6, TMED4, CES4A, DPM2, GOT2, CALM1, SF3B1, CORO1B, TLCD3A, VDAC3, MEI1, ATP5MF, SLC8B1, GORASP1, HSBP1L1, PSMB5, MYORG, TMEM119, UBAC1, RPS8, ITM2C, ARVCF, LRRC8A, HNRNPR, SLC6A7, ANXA2, TMEM154, SLC22A24, MT2A, TOX4, PYGO2, SLAIN2, ZNF428, TBXA2R, DENND6B, FXYD7, WIPI2, TCOF1, ZNF581, KCNK3, SHISA5, KRTAP10-1, ZNF579, PKP1, FTCD, CYP4F12, MON1B, COL1A1, PRICKLE1, PYCR3, CATSPERD, BCL11A, BASP1, H2BC26, ZDHHC3, F12, HS6ST1, CACNG4, RAB3GAP2, ZNF337, ATRX, SLC5A10, OPA1, BRD1, BAD, ATP6V0D1, LDB1, MAN2A2, PPP1R14B, PECR, PITPNB, FTO, TUBG2, ADAM15, FOXB2, CDC34, ING1, KIF18B, EXTL3, NTMT1, KLHDC4, PAXX, PLXNB3, RPL11, SDF4, APPL2, STX10, LRRC61, DGKD, COPS2, WNT10B, ANXA2R, URM1, TAF6, DHPS, CLASP2, TOM1, IMPA1, GNB2, GGT5, SORBS3, MED17, BDNF, MCL1, BOLA3, TPCN2, SSRP1, CYCS, DES, C15orf40, PADI2, HDLBP, RPL35A, SPTB, NEMP2, HSPA9, ARL6IP4, CYP2B6, ANAPC11, HES7, ELAVL3, ESPNL, ZC3H7B, PEAK3, RNPS1, HDGF, MYL11, HSPH1, CARD10, CXXC5, SMG6, CCNP, FAU, IFFO1, SLC7A8, HDAC8, UBE2K, RPS6, FGF11, ASB16, KRTAP10-8, NELFCD, ABHD11, TRIB3, FAM13B, YBX1, TM2D2, L1CAM, RD3, CACNA1C, GTF3C2, ABHD12, NAA25, ARRDC1, TMEM63C, RPS19, TMEM223, DENND1A, OSBP2, WFDC2, UTP25, TMEM37, NWD1, PLAC8, OPRK1, KRTAP5-4, RAPGEF1, OR2T4, CLK2, HPS1, PGK1, ZBTB40, LBHD1, UNC13B, PREP, RTBDN, CNPY4, PRDM4, RSBN1L, LMNTD2, GATA2, GGT7, ESD, HOXA9, APOBEC3C, HAMP, NFIC, SMIM8, KLHDC3, CDKN3, LMNA, VPS28, ARPC5, LSM10, SCML2, IFITM2, ADIPOR1, ROBO1, SUN2, SPINT1, DNAJB12, SRD5A1, PTTG1IP, SLC39A1, OGG1, USP19, ARF3, SLC8A2, STAG2, MTUS2, ZNF346, LCMT2, PTGES, PPIE, VWCE, WDR77, HARS1, NPPA, SLC1A5, CD82, PKLR, LYRM9, FKBP8, MAU2, AKIP1, HGS, LDLR, DAP, SCAND1, KIRREL3, PACS2, BSG, HCAR1, PC, NAPSA, PTPRJ, PRDX5, RBBP6, NOP14, UNC5B, NKTR, ZFYVE27, TMEM18, NRBP2, PLAUR, NKAPL, TUBB4B, CYB561, FAM3A, GATD3, CRB1, RILP, NR1H3, SZT2, TEAD2, DCAF11, PWWP2B, AP1B1, PHF8, MCOLN1, OTUD5, ALG3, ZFAND3, GPATCH3, DEXI, GDI1, SHKBP1, TBC1D10B, ZDHHC16, AAMP, MUC5B, BMX, ERBB2, RPL31, HYAL2, LEF1, MGAT4B, NISCH, OR13H1, ZBTB2, COG1, EFNA5, VPS37C, C1orf159, BTBD7, LDHA, CDC25B, RGS5, PLA2G6, CHD8, COA5, RPS28, SNRPF, S100B, ATF7, TAGLN2, CYP4F8, MKRN1, GPR132, TRAPPC10, ASCC1, BCL7B, PYCR1, PCMTD1, MMP2, WAC, THOC6, MAST4, CLCNKB, DGKB, OSBPL5, HR, GFPT2, STK32C, DNAJB5, GATAD2A, PPP2R5C, DEGS2, CHEK2, AUP1, LRRTM1, DGAT1, HAP1, KLK13, CHADL, BSPRY, PRB2, ASIC1, TBXAS1, MRC2, CCNJL, SZRD1, KLF2, PRRT2, MYO1E, TM9SF4, FIS1, HES1, LRRC59, ZNF362, LZTS1, NELFB, SLC41A3, VIRMA, NPRL2, MLF2, EVPLL, BLOC1S3, MME, DENND4B, RPL28, GABARAP, RPS6KA4, ASH1L, TMC6, CRCT1, EIF3E, SLC52A2, ERCC8, GRINA, SARDH, SCAF4, LILRA2, DNAJC15, ERP29, GANAB, PNRC1, CHD4, TJP2, TRIM5, POP1, STAT2, LTBP4, CTNNA1, FBXL15, SLC25A6, MAGEC3, RAB11FIP3, NTPCR, NEDD8, BIRC5, NAP1L4, AURKA, UBAP2, KCNMA1, PHF13, MICU1, EMC4, OR6B1, G0S2, GJA1, CEACAM1, LRWD1, ESPN, H1-10, KCNAB1, SRSF1, RANBP3, DDX56, SIGMAR1, QTMAN, PPP1R3G, SLCO4A1, ODAD1, SLC25A3, KRTAP6-1, USF2, BSND, LRP10, IGF2, SLC38A12, NDUFAF8, MPPED1, PIGQ, BBS1, BCKDK, CTBP1, NGDN, VAV2, VEGFA, KLF9, CCDC116, CERK, HES2, HERC1, TSR2, ATAD3B, MACO1, LRRC14, RPL24, TRIM35, CCNY, SET, GAPDH, EXOC5, ACP4, COX6A2, MARCKSL1, SLC4A3, CSNK1E, BAZ1B, MAML1, NCK2, RELL2, ASB15, RPL3, EBF3, WTAP, MAN2A1, SPATA2L, RHOF, MINK1, ANXA4, SF1, RPL32, BAIAP2, SLC2A8, LOC441239, FHIT, LIMK2, SERPINH1, TMIGD2, RARA, PPP1R15A, DOK7, KLK14, CDKN1A, MUL1, FOXC2, RPLP2, JADE1, TRIM6, PBX1, A1CF, SECTM1, KLF16, PTP4A3, RGL1, CACNA1B, MASP2, NSD2, ST3GAL2, IRF9, ARID3A, CPNE2, ANKFY1, SLC3A2, CXCL2, PPDPF, PAIP2, EPHB4, FAM217B, PKIG, GCNT1, CLEC11A, TP53INP2, CMKLR1, PPP1R12C, KIF9, TNRC6B, NOL6, AMFR, SETD7, MED25, UBAP1, ARMC7, NDUFS3, HMGCL, GOLGA2, ATP12A, SLC6A12, CT55, CALY, TBC1D25, CEBPA, ZFPL1, NCKIPSD, ARHGEF2, KRTAP23-1, FMO1, SCAP, NACC2, PHTF1, RPLP1, AGBL4, B4GALT1, DUOXA1, ADGRG1, CFAP410, ACTG1, TMPRSS5, C8orf34, OR2T6, BNIP2, SCMH1, PLAT, UROS, GPSM1, BANP, PLEKHA2, CLCN5, STX16, C22orf39, SRRM1, CRYAB, HPS4, MZF1, ZNF385A, TBC1D16, KAT6A, RREB1, SLAMF1, ABCB1, SLC9A1, SLC1A7, KTN1, RPL37, HLF, CIB4, FCSK, RPL13, SND1, RPS6KA2, TSLIG3C, NUDT22, PI4K2A, RPS23, CA7, TMEM95, ZNF232, NDRG4, DUSP28, ERICH1, TCF12, SLC19A1, KRT3, SH3GL1, HLA-A, MACROD1, DAP3, SLC34A3, RAB13, SH2B1, XCR1, DOC2A, ARK2C, ASL, NFE2L1, STK11, FAM168B, CNN2, TPI1, CTDSP2, STAU2, SH3BP5L, NKX3-1, KCNQ2, THEM6, MFRP, ALKBH7, NEU4, POU4F1, TBC1D17, AMN, SYNPO, WDR89, CABIN1, DMTN, APOL1, SF3B3, CCDC107, MYBBP1A, ADAMTSL2, ORMDL2, RPS5, PDLIM4, DEFB118, INPP4B, MUC1, BCL2L11, NVL, VIPR1, CD44, RCE1, APBB1, OSBPL2, CYP4F2, SCAMP5, CNN1, CLMP, AGAP1, TBC1D2B, CSTF1, MAPT, BMP1, RNF7, RNF141, IL16, NUDT9, MRPL43, CREB3, ZNF69, PTK2B, SNRNP35, PSMA6, TTYH2, BIN1, TM9SF1, KIF1A, IDH3B, NEURL1, SETD1B, EEF1D, GPRIN1, GPR35, HSPB8, SRPRA, ZNRF4, EPN2, KLC2, WDR48, TMEM8B, SLC47A2, C8orf58, CTIF, SH3BGRL, B4GALT2, PPP2R3A, LIMA1, KBTBD2, TGOLN2, TRABD, COLGALT2, RPL23, RUSC1, TP73, BRF1, CSNK2A2, AZIN2, GDAP1L1, TARS2, SGSM3, KLRG2, NOS1AP, PCBP3, MC2R, TFPI, ATG4B, TUFM, SCUBE1, DUS3L, NFIX, SNX33, RPS24, LIMK1, VOPP1, VMA21, MT1X, LCN12, MTRFR, RNASEH2C, CRHR2, LRG1, MRPL17, TTLL12, TMEM35A, FBXO30, EIF3B, OSBPL7
